Gene lists read by software from the paper's tables and supplementary files (Rummagene). Names were converted to human gene symbols, whatever the organism studied; row order is not kept.

Genes (12): AGR3, CHI3L1, ENO1, FABP7, FOXC1, IL17RA, MIA, PMEPA1, RALB, RNF2, SOX10, TFF1
Column: v1.xml-Table_11-Feature

Paper: PMC13512668
